Paper: PMC9886283 (part 110 of 238)
Gene lists read by software from the paper's tables and supplementary files (Rummagene). Names were converted to human gene symbols, whatever the organism studied; row order is not kept.

Column: Table1.XLSX-target_module_dn_symbol-Unnamed_66
Caption: Click here for additional data file
Genes (2385): AAGAB AARS1 ABCC5 ABCD1 ABCE1 ABCF1 ABCF3 ABCG4 ABHD10 ABHD11 ABHD14A ABHD4 ACACA ACAD10 ACADL ACADVL ACAN ACAT2 ACD ACHE ACKR3 ACTB ACTR3 ACTR6 ACVR1 ACVRL1 ACYP1 ADA2 ADAM10 ADAM11 ADAM17 ADAM23 ADAM9 ADAMDEC1 ADAMTS6 ADAMTSL4 ADAP1 ADAR ADCY6 ADCY8 ADD3 ADGRL4 ADH1C ADI1 ADIPOR2 ADISSP ADK ADM ADO ADSL AFG3L2 AFTPH AGBL2 AGBL5 AGFG1 AGO1 AGPAT1 AGPAT4 AGPAT5 AHCYL2 AIMP2 AK1 AKAP1 AKAP3 AKAP5 AKAP6 AKAP7 AKR1A1 AKR1B1 AKR7A2 AKT1 ALAS1 ALDOB ALOXE3 ALPK1 ALS2CL AMD1 AMIGO2 AMOT ANAPC1 ANAPC10 ANAPC15 ANKH ANKMY1 ANKRA2 ANKRD12 ANKRD46 ANKRD49 ANO2 ANP32A ANP32B ANXA1 ANXA5 ANXA7 ANXA9 AP1G2 AP1M2 APAF1 APBB1 APC2 APEX1 APLNR APP APPBP2 APRT APTX AQP5 ARAP1 ARAP3 AREG ARF1 ARFIP2 ARG2 ARHGAP19 ARHGAP25 ARHGAP33 ARHGAP5 ARHGDIG ARHGEF3 ARHGEF4 ARL1 ARL14 ARL15 ARL2 ARL2BP ARL3 ARL6IP1 ARL6IP4 ARMC9 ARMCX6 ARPC1A ARPC1B ARPC4 ARPC5L ARSA ASB1 ASCC2 ASCC3 ASF1B ASGR1 ASIC3 ASPH ASPSCR1 ASTE1 ASXL2 ATF1 ATF5 ATF7IP ATF7IP2 ATG12 ATG2A ATMIN ATN1 ATP1B1 ATP5F1E ATP5IF1 ATP5MC1 ATP5MC2 ATP5MC3 ATP5ME ATP5MF ATP6AP2 ATP6V0B ATP6V0E1 ATP6V0E2 ATP6V1G1 ATPAF2 ATRAID ATRX ATXN2 AUNIP AURKA AURKB AVPR1A AXL AZIN1 B3GALT4 B3GAT3 B4GALT5 B4GALT6 B4GAT1 B9D1 BACH2 BAG3 BAX BAZ1A BBS7 BBS9 BCAN BCAR3 BCL11A BCL2L13 BCL2L2 BCL7A BCL7B BCLAF1 BCOR BCS1L BDH1 BDH2 BECN1 BET1L BID BIRC5 BLCAP BLMH BLTP2 BLVRA BLZF1 BMPR1A BMS1 BNC2 BNIP3 BPHL BRCA1 BRCA2 BRD8 BRIP1 BRIX1 BRPF1 BRSK2 BRWD1 BSN BST2 BTBD8 BTF3 BTG2 BUB3 BUD23 BUD31 C11orf68 C14orf132 C17orf75 C19orf53 C1QB C1orf174 C1orf35 C2CD5 C2orf68 C3orf52 C4BPA C5AR1 C8orf33 C9orf40 C9orf78 CA12 CA6 CAAP1 CAB39 CABP1 CABYR CACNA1C CACNA1G CACNA1I CACNA2D2 CACNB2 CACNG2 CACNG4 CAD CADPS2 CALB2 CALCOCO1 CALM3 CALML5 CALU CAMK2B CAMK2N1 CAMKV CAMP CAMSAP2 CAMTA2 CANT1 CAP1 CAPG CAPNS1 CAPZA1 CAPZB CARD10 CARD14 CARD9 CARF CASC3 CASK CASP10 CASP3 CASP7 CAST CAT CBFA2T2 CBFB CBL CBR1 CBR4 CBS CBX1 CBX3 CBX4 CBX7 CCDC106 CCDC121 CCDC170 CCDC22 CCDC28A CCDC28B CCDC57 CCDC69 CCDC92 CCIN CCL20 CCL21 CCN1 CCN2 CCNA2 CCNB1 CCNB2 CCND3 CCNI CCNT1 CCR2 CCS CCT7 CCT8 CD14 CD151 CD164 CD180 CD44 CD53 CD59 CD68 CD7 CD79B CD81 CD86 CDC123 CDC20 CDC23 CDC25A CDC25B CDC42BPA CDC45 CDC73 CDCA3 CDCA4 CDCA8 CDH1 CDH13 CDH20 CDH4 CDK1 CDK14 CDK19 CDK2AP2 CDK3 CDK4 CDK5 CDK5R2 CDK7 CDKL2 CDKL3 CDKN1A CDKN1C CDKN3 CDON CDS2 CDT1 CDV3 CEBPB CEBPD CELSR1 CENPA CENPF CENPM CENPQ CENPT CEP104 CEP162 CEP164 CEP192 CEP290 CEP295 CEP43 CEP55 CEP57 CEP68 CERT1 CETN3 CFAP69 CHAF1A CHD3 CHD5 CHEK2 CHERP CHFR CHKA CHKB CHL1 CHMP1B CHMP2B CHMP4A CHMP6 CHP2 CHPF CHPT1 CHST11 CHTOP CIRSR CKB CKMT2 CKS1B CKS2 CLCN6 CLEC10A CLEC1A CLEC2B CLIC1 CLIC4 CLN3 CLNS1A CLSTN1 CLTB CLTCL1 CMA1 CMC2 CMPK1 CMTM6 CNDP2 CNKSR1 CNOT7 CNP CNTN1 COA1 COASY COBLL1 COG2 COG4 COIL COL13A1 COL5A2 COL6A2 COL7A1 COL8A1 COLGALT1 COMMD4 COMMD9 COPB2 COPS5 COPZ1 COQ2 COQ3 CORIN CORO1A CORO1C COX4I1 COX7A1 COX7B COX7C COX8A CPE CPLANE1 CPLX2 CPNE3 CPSF1 CPSF6 CPT2 CPTP CRABP1 CRABP2 CREB1 CREB3L1 CREB3L2 CRHR1 CRK CRLF1 CRLF3 CROCC CRTAP CRTC1 CRY2 CRYZ CSDC2 CSGALNACT2 CSRNP3 CSRP1 CST3 CSTF2 CSTF2T CTBP1 CTBP2 CTDSPL CTNNBIP1 CTNND1 CTNS CTPS1 CTR9 CTSC CTSS CTTN CUEDC1 CUEDC2 CUL3 CUL9 CUTC CUX1 CWF19L1 CWH43 CX3CR1 CXCL1 CXCL12 CXCL8 CXCR6 CYBA CYBRD1 CYCS CYP27B1 CYP4F11 CYP51A1 CYREN CYTH1 DAD1 DAPP1 DAZAP2 DBF4 DBF4B DBP DCAF1 DCBLD2 DCHS1 DCK DCLK2 DCPH1 DCPS DCXR DDAH2 DDOST DDRGK1 DDT DDX18 DDX27 DDX39A DDX50 DDX56 DDX60 DECR1 DEFB1 DEK DELE1 DENND1B DENND4C DENND6B DERA DES DESI2 DFFB DGKA DGKG DHCR24 DHFR DHX15 DHX9 DIO1 DIXDC1 DLD DLEC1 DLG2 DLG4 DLGAP5 DMAC2L DMPK DNA2 DNAAF1 DNAH7 DNAJA1 DNAJA3 DNAJB5 DNAJB6 DNAJC28 DNM1L DNMT3A DNTTIP2 DOK1 DOK5 DOLK DOP1A DPH2 DPYSL2 DPYSL3 DSN1 DSP DUSP11 DUSP5 DUT DYM DYNC1H1 DYNC1LI2 DYNLL1 DYNLRB1 DYNLT1 DYNLT3 DZIP1 E2F4 E2F5 EBLN2 EBNA1BP2 EBP ECD ECI2 ECM1 ECPAS ECT2 EDEM3 EDF1 EDNRA EED EEF1A2 EFCAB14 EFCC1 EFHD2 EFNB1 EFNB3 EFS EGLN3 EGR4 EHBP1 EHF EIF1 EIF2AK3 EIF2B1 EIF2B3 EIF2B4 EIF3A EIF3F EIF3K EIF3M EIF4A1 EIF4A3 EIF4B EIF4EBP1 EIF4EBP2 EIF5 EIF5A ELAC2 ELAVL1 ELK1 ELK3 ELOVL4 ELP1 EMC3 EMC6 EMC8 EMP3 ENGASE ENO1 ENOPH1 ENOX2 ENTREP2 EOLA2 EP400 EPB41L1 EPHA2 EPHA4 EPHA5 EPHB1 EPM2A EPN3 EPRS1 EPS8 EPS8L1 ERAP1 ERBB2 ERBB3 ERC1 ERC2 ERGIC2 ERI3 ERMP1 ERN1 ERO1A ETFB ETV5 ETV6 EWSR1 EXO1 EXOC2 EXOSC7 EXOSC9 EXT1 EXTL1 EXTL2 EZH2 EZR F2R F3 FABP4 FABP5 FADS2 FAM107A FAM131B FAM13A FAM162A FAM222B FAM3C FANCA FARP1 FARSA FASTKD5 FAT2 FAU FAXDC2 FBL FBXL5 FBXO21 FBXO28 FBXO42 FBXO46 FBXO5 FBXO7 FBXW2 FCGR2C FDFT1 FDPS FEM1B FEN1 FERRY3 FEZF2 FGD1 FGD2 FGFR1 FH FHL2 FHL5 FHOD3 FIBP FKBP14 FKBP2 FKBP3 FKBP4 FLNA FLT4 FLVCR2 FMNL1 FMO5 FN1 FOXE1 FOXL2 FOXM1 FOXN1 FOXN3 FRMPD1 FRMPD4 FRS3 FRY FRZB FSTL1 FSTL3 FTL FTSJ3 FUT8 FUT9 FXN FZD3 FZD9 G6PC3 GABBR2 GABPB1 GABRA1 GABRA3 GABRG2 GADD45B GADD45GIP1 GAGE1 GAL3ST4 GALC GALK2 GALNT10 GALNT11 GALNT7 GANAB GATD3 GBP1 GCAT GCK GCN1 GCNT1 GDF15 GDI2 GEMIN2 GFI1 GFUS GGNBP2 GGPS1 GGT1 GID4 GIN1 GINS2 GIT1 GJA1 GJA4 GJA5 GLOD4 GLRX GLRX2 GMFB GMFG GMNN GMPR GMPR2 GNA13 GNAI3 GNAS GNB5 GNG10 GNG13 GNL3L GNLY GOLM1 GOSR2 GPATCH2L GPBP1L1 GPLD1 GPNMB GPR143 GPR157 GPR161 GPR162 GPR22 GPR37L1 GPR63 GPR65 GPRASP1 GPRASP3 GPRIN2 GPSM2 GRIA1 GRIK1 GRIK4 GRPEL1 GRSF1 GRWD1 GSDMB GSPT1 GSR GSS GSTA4 GSTM4 GSTO1 GSTP1 GTF2A2 GTF2B GTF2H4 GTF2H5 GTPBP2 GTPBP4 GTSE1 GUSB GZMH GZMK H2AC13 H2AC18 H2AX H2AZ1 H2BC11 H2BC21 H2BC5 H3-3B HACD1 HADH HAGH HAPLN1 HAPLN2 HAUS4 HAX1 HBS1L HDAC2 HDDC2 HDLBP HEATR1 HEATR3 HEBP2 HECA HEMK2 HES2 HGF HIGD1B HIKESHI HJURP HK1 HLTF HMG20B HMGB1 HMGCS1 HMGN4 HMMR HNRNPA1 HNRNPA2B1 HNRNPAB HNRNPF HNRNPL HNRNPM HNRNPU HNRNPUL1 HOPX HOXA10 HOXA5 HOXB2 HPCA HPCAL4 HPF1 HPS1 HPS5 HPSE2 HRH3 HSD11B1 HSD11B2 HSD17B10 HSD17B3 HSD17B6 HSD17B8 HSF2 HSP90AA1 HSP90AB1 HSP90B1 HSPA4 HSPA6 HSPA8 HSPB1 HSPB3 HSPB6 HSPB8 HSPD1 HTRA1 IARS2 IBTK ICAM3 ICMT IDH1 IDH3G IER3 IFI35 IFIH1 IFIT2 IFITM2 IFNGR2 IFRD2 IFT22 IFT74 IGF1R IGF2R IGFBP2 IGFBP4 IGFBP6 IGHMBP2 IGSF1 IKBKG IL11 IL13RA1 IL15 IL1B IL36G IL36R IL4R IL6ST ILK ILKAP IMP3 IMPA1 IMPA2 IMPDH2 ING2 ING4 INPP1 INPP5E IP6K1 IPO7 IPO8 IQGAP2 IQSEC2 IRAK1 IREB2 IRF9 ISCU ISG20L2 ITGA9 ITGAE ITGAV ITGB1BP1 ITGB5 ITGB7 ITIH2 ITM2B ITPKA ITSN1 JADE1 JAG1 JARID2 JCAD JMJD4 JMJD6 JPT1 KANK1 KANK2 KANK3 KARS1 KAT2A KAT5 KAT8 KATNBL1 KATNIP KCNA1 KCNB1 KCNC1 KCNH2 KCNH6 KCNJ2 KCNJ3 KCNJ9 KCNK12 KCNK3 KCNK7 KCNMA1 KCNMB2 KCNN3 KCTD15 KCTD20 KDELR2 KDELR3 KDM2A KDM7A KDR KEAP1 KHDRBS1 KHNYN KIAA0319L KIAA1549L KIF18A KIF22 KIF2C KIF5B KIF5C KIFAP3 KIRREL1 KL KLC1 KLF6 KLF8 KLHL22 KLHL29 KLK11 KLK7 KLRG1 KPNA2 KPNA6 KPNB1 KRCC1 KREMEN2 KRT10 KRT18 KRT32 KRT5 KRT6A KRT7 KYNU LAIR1 LAMB1 LAMP1 LAPTM5 LARP4 LARP4B LARS2 LASP1 LATS1 LBH LBP LBR LDAH LDB3 LDHB LEPR LETM1 LGMN LIAS LIF LIG1 LILRB3 LIMCH1 LIMK1 LIMK2 LIN7B LIPA LMBR1L LMNA LMNB2 LONP1 LOXL2 LPAR1 LPAR3 LPGAT1 LRBA LRP10 LRP12 LRP2BP LRPAP1 LRRC32 LRRC41 LRRC47 LRRN3 LSM2 LSM3 LSM4 LSM5 LSM6 LSM7 LSS LTBP3 LYPLA1 LYRM2 LZTFL1 LZTS1 MACROD1 MACROH2A2 MAD2L1 MADCAM1 MAGI2 MAN1A1 MAN2A1 MAP2 MAP2K3 MAP3K10 MAP3K7 MAP4 MAP4K4 MAPK1 MAPK6 MAPKBP1 MARK1 MARK3 MAST2 MATR3 MAU2 MAX MAZ MBOAT7 MBTD1 MCCC2 MCM10 MCM2 MCM3 MCM5 MCM7 MCMBP MCUR1 ME1 ME2 MED1 MED12 MED13L MED20 MED22 MED6 MED7 MEIS1 MELK MEPCE MEST MET METAP1 METRN METTL1 METTL16 METTL17 METTL18 METTL22 METTL5 MEX3D MFAP2 MFAP3L MFF MFNG MGAT2 MGAT4A MGAT4C MICU2 MIF MIIP MINPP1 MIOS MIS12 MKI67 MKNK1 MKNK2 MLEC MLF2 MLLT11 MLX MMP15 MMP17 MMP19 MMP2 MMRN2 MMUT MNAT1 MOBP MON2 MPDU1 MPG MPST MPZL1 MRM3 MRPL12 MRPL15 MRPL17 MRPL19 MRPL20 MRPL24 MRPL4 MRPL42 MRPL9 MRPS11 MRPS16 MRPS2 MRPS22 MRPS30 MRPS31 MRPS33 MRPS34 MRPS35 MRPS7 MSH6 MSL1 MSN MSRA MST1R MT2A MTA1 MTAP MTCH1 MTCL2 MTERF1 MTFR1 MTG1 MTHFD2 MTIF2 MTMR4 MXD1 MXD3 MYBL2 MYC MYCBP MYD88 MYF5 MYH14 MYL5 MYO1D MYO1F MYO6 MZB1 N4BP3 NAA35 NAAA NABP1 NACA NADK NAE1 NAGPA NAP1L1 NASP NAT10 NAT9 NBEA NBL1 NCAPD3 NCAPG NCAPH NCBP1 NCBP2 NCDN NCF4 NCOA1 NCOA2 NCR3 NDC1 NDRG3 NDUFA3 NDUFA5 NDUFA6 NDUFAF1 NDUFB1 NDUFC1 NDUFS1 NDUFS3 NDUFS6 NDUFS8 NEK7 NELFB NEMF NENF NET1 NEURL1 NHERF2 NHLH2 NHP2 NIN NINJ1 NIPA2 NIPSNAP1 NIPSNAP2 NIT2 NME4 NME7 NMI NMNAT2 NMRK1 NOAZFP NOC2L NOC4L NOD1 NOL11 NOL12 NOL3 NOLC1 NOP16 NOP56 NOTCH4 NOVA2 NOX4 NPAS2 NPC1 NPEPL1 NPEPPS NPRL3 NR4A2 NRCAM NRF1 NRIP1 NRSN2 NSA2 NSD1 NSD2 NSD3 NSL1 NSUN5 NT5E NUBPL NUDC NUDCD3 NUDT1 NUDT9 NUP188 NUP205 NUP37 NUP43 NUP54 NUP85 NUP98 NUSAP1 NVL NXF1 NXPH4 NXT1 OARD1 OAS2 OGFOD3 OIP5 OLIG2 OPA1 OPCML OPLAH OPRL1 OR12D3 ORAI3 ORC2 ORMDL2 OS9 OSBPL10 OSBPL2 OSBPL8 OSBPL9 OSGEPL1 OSTM1 OTUB1 OXA1L OXLD1 OXR1 P2RX7 P2RY2 P3H2 P3H3 PA2G4 PACRG PACS2 PACSIN2 PAF1 PAFAH1B3 PAICS PAK2 PAK3 PAK4 PALM PAMR1 PANK2 PAPSS2 PARM1 PARN PARP1 PARP16 PARP2 PARP4 PARPBP PAXBP1 PBX2 PCBD1 PCBP4 PCCA PCCB PCDH8 PCDHA9 PCDHB6 PCGF1 PCGF2 PCIF1 PCLO PCMT1 PCNA PCOLCE PCYT1A PCYT1B PDCD1LG2 PDCD6IP PDE1B PDE1C PDE6B PDE6D PDGFC PDHB PDHX PDIA5 PDPR PDXK PDZD7 PDZD8 PDZRN3 PEG10 PELI2 PEMT PER3 PEX11B PEX12 PEX26 PFKL PFN1 PGAM1 PGD PGM1 PGM3 PGM5 PGPEP1 PGRMC1 PHB2 PHC2 PHC3 PHGDH PHKG2 PHLDB1 PHYH PI3 PI4K2A PI4KA PI4KB PIAS2 PICK1 PIGF PIGH PIGL PIGP PIK3CB PIK3R4 PIN1 PIN4 PIP4K2B PIP5K1B PIP5K1C PITRM1 PITX2 PKN1 PKN2 PLA2G4A PLA2G6 PLA2G7 PLA2R1 PLAAT1 PLCB3 PLCB4 PLEKHA6 PLEKHG3 PLEKHG6 PLEKHM1 PLEKHM2 PLEKHO2 PLK1 PLLP PLN PLOD3 PLPBP PLPPR4 PLXNA2 PLXNB2 PMM2 PMPCA PMS1 PNMA1 PNMT PNN PNRC1 POLA1 POLD2 POLD3 POLDIP2 POLQ POLR1C POLR1E POLR2A POLR2H POLR2I POLR2L POLR3E POLR3K PON2 POP4 POP5 POPDC2 POU3F1 PPA2 PPAT PPDPF PPFIBP1 PPIA PPIC PPIE PPIF PPIH PPIP5K2 PPP1CA PPP1R12A PPP1R14B PPP1R16B PPP1R37 PPP1R3A PPP2R1B PPP2R2A PPP2R3A PPP2R3C PPP2R5A PPP2R5E PPP4R2 PPP5C PPRC1 PRAF2 PRDX1 PRDX2 PRDX4 PREP PRKAB2 PRKACA PRKAG1 PRKAG2 PRKAR2B PRKCB PRKD1 PRKG1 PRMT1 PRMT5 PROM1 PROSER1 PRPF18 PRPF39 PRPF4 PRPF40A PRPS1 PRPSAP1 PRR13 PRRC1 PRRC2A PRRG2 PRSS23 PRUNE1 PRUNE2 PSAP PSAT1 PSD4 PSIP1 PSMA3 PSMA5 PSMA6 PSMA7 PSMB2 PSMB4 PSMB5 PSMC4 PSMC6 PSMD12 PSMD13 PSMD3 PSMD4 PSMD8 PSME1 PSMG1 PSMG2 PSRC1 PTBP1 PTBP3 PTCH2 PTEN PTGDR PTGDS PTGIS PTGS1 PTK7 PTMA PTN PTP4A2 PTP4A3 PTPA PTPN1 PTPN14 PTPN4 PTPN6 PTPN9 PTPRCAP PTPRH PTPRK PTTG1 PUF60 PUS1 PVR PWP1 PXN PYCR1 PYGB PYROXD1 QDPR RAB13 RAB14 RAB17 RAB1B RAB20 RAB27B RAB5A RABAC1 RACGAP1 RAD51B RAD51C RAD51D RAE1 RALA RALB RALY RALYL RAN RANBP1 RANBP6 RAP2A RAPSN RASAL2 RASGRP2 RASL11B RASSF7 RB1 RBBP4 RBM10 RBM14 RBM34 RBM39 RBM41 RBM5 RBM8A RBMS1 RCAN3 RCBTB1 RCC1L RDH11 RECK RECQL5 RENBP REPS2 RER1 RERGL RETREG3 REV3L REXO2 RFC2 RFC3 RFNG RFPL2 RFX5 RFXANK RGCC RHBDF2 RHOA RHOB RHOF RIC3 RIDA RIMBP2 RIT1 RIT2 RITA1 RMDN1 RNASEH2A RND3 RNF111 RNF138 RNF167 RNF170 RNF19A RNF24 RNF4 RNF6 RNH1 RNMT RNPS1 ROBO4 ROCK1 ROM1 ROR2 RORC RPA1 RPA2 RPA3 RPAP2 RPAP3 RPF1 RPIA RPL12 RPL15 RPL18 RPL19 RPL23A RPL24 RPL26L1 RPL27 RPL28 RPL30 RPL31 RPL32 RPL34 RPL35 RPL35A RPL36 RPL36AL RPL37A RPL41 RPL5 RPL7A RPLP0 RPLP1 RPN1 RPN2 RPP38 RPRD2 RPS14 RPS15A RPS16 RPS17 RPS19 RPS2 RPS21 RPS23 RPS24 RPS27 RPS27L RPS4X RPS4Y1 RPS6KA1 RPS6KA2 RPS6KA6 RPSA RRAD RRAGC RRM1 RRP1 RRP15 RRP1B RRS1 RSAD1 RSRC1 RSRP1 RTCA RTCB RTN3 RTRAF RUBCN RUVBL1 RWDD2B RXYLT1 RYBP RYR1 S100A13 S100A6 S100A8 S100P SAC3D1 SACM1L SACS SALL2 SAMD14 SAP130 SARAF SCAMP2 SCAMP5 SCAND1 SCAP SCAPER SCARB1 SCGB1D2 SCMH1 SCN4A SCN7A SCN8A SCNN1D SCO2 SCP2 SCRN1 SCYL2 SDC1 SDHA SDHB SDHC SEC13 SEC14L2 SEC16A SEC24A SEC24D SEC31A SEC63 SECISBP2L SEH1L SELENOP SELENOT SELP SELPLG SEMA3F SEMA4A SEMA4G SEMA6B SENP3 SENP6 SEPHS1 SERPINA7 SERPINB13 SERPINE1 SERPINH1 SETD3 SETD5 SETDB1 SF3B3 SF3B5 SFRP1 SGCA SH2B2 SH2D2A SH3BGRL SH3BP4 SHB SHCBP1 SHMT2 SHOC2 SHQ1 SHTN1 SIDT2 SIGIRR SIGLEC8 SIRT2 SIRT4 SIRT5 SIT1 SKAP2 SKIC2 SKP1 SKP2 SLC11A2 SLC14A1 SLC20A1 SLC25A10 SLC25A15 SLC25A3 SLC25A36 SLC25A4 SLC25A44 SLC25A46 SLC27A5 SLC27A6 SLC28A3 SLC2A11 SLC2A4RG SLC35B1 SLC35C1 SLC35F2 SLC37A1 SLC37A4 SLC39A4 SLC39A6 SLC3A2 SLC4A2 SLC50A1 SLC5A1 SLC6A15 SLC6A6 SLC6A8 SLC7A1 SLC8A2 SLC9A2 SLIRP SLIT2 SLITRK2 SLTM SMAD2 SMARCA1 SMARCA2 SMARCC1 SMARCD1 SMARCE1 SMC2 SMC3 SMC4 SMCHD1 SMG6 SMIM7 SMO SMPD2 SMPX SMS SMTN SNAI2 SNAP23 SNAPC1 SNAPC4 SNF8 SNRNP200 SNRNP25 SNRNP40 SNRNP70 SNRPA SNRPA1 SNRPB SNRPD1 SNRPD3 SNRPF SNRPG SNU13 SNW1 SNX16 SNX19 SNX6 SOCS1 SOD3 SORBS1 SOS1 SOS2 SOWAHC SOX13 SOX15 SOX21 SP4 SPAG4 SPAG5 SPAG7 SPAST SPDEF SPDL1 SPHK2 SPI1 SPINT2 SPOCK3 SPR SPRR1B SPRYD7 SPSB1 SPSB3 SPTBN4 SPTLC1 SPTLC2 SREBF2 SREK1IP1 SRPK2 SRPRB SRR SRRT SRSF1 SRSF3 SRSF7 SSBP1 SSBP3 SSR1 SSR2 SSR4 SSX7 ST6GAL1 ST6GALNAC4 STAMBP STARD5 STARD8 STAT1 STAT2 STAT4 STC2 STIP1 STK17A STK25 STMN1 STOML2 STON1 STRN STS STUB1 STXBP2 STXBP5L SUGCT SUMO1 SUPT20H SUPT6H SURF1 SUSD6 SUZ12 SWAP70 SYNCRIP SYNDIG1 SYNGR2 SYNJ2 SYNPO SYPL1 SYT13 SZT2 TAB2 TACC3 TADA3 TAF12 TAF13 TAF5 TAF9 TAGLN3 TAP2 TAPBP TAS2R16 TATDN2 TBC1D10B TBC1D30 TBC1D31 TBC1D4 TBCB TBCE TBKBP1 TBL1X TBL1XR1 TBL2 TBPL1 TBR1 TBX19 TBX5 TCEA1 TCEA2 TCERG1 TCF12 TCF20 TCF21 TCFL5 TCN1 TCP1 TDP2 TDRKH TECR TEDC2 TEKT2 TEP1 TERF2IP TES TESK1 TEX30 TFAP2A TFB2M TFDP1 TFG TGFA TGFB1 TGFB2 TGIF2 THAP11 THAP3 THEMIS2 THG1L THOC5 THOC7 THTPA TICAM1 TIE1 TIMELESS TIMM13 TIMM17B TIMM23 TIMM9 TIMP4 TINF2 TIPIN TJAP1 TJP1 TK1 TK2 TLCD3A TLE1 TLE2 TLR1 TLR2 TM9SF2 TMBIM6 TMCC1 TMCC2 TMCO1 TMED10 TMED5 TMEM100 TMEM106C TMEM109 TMEM11 TMEM115 TMEM147 TMEM160 TMEM161A TMEM168 TMEM176B TMEM177 TMEM184B TMEM208 TMEM223 TMEM242 TMEM258 TMEM33 TMEM39A TMEM39B TMEM47 TMEM50B TMEM51 TMEM59 TMEM59L TMEM74B TMEM97 TMOD2 TMPO TMPRSS3 TMPRSS4 TMX1 TNFRSF11A TNFRSF11B TNFRSF21 TNFSF13 TNFSF9 TNIP1 TNNI3K TNNT1 TOB2 TOMM20 TOMM70 TOP2A TOP2B TOR1A TOR1AIP1 TP53 TP53BP2 TPCN1 TPI1 TPMT TPX2 TRAF4 TRANK1 TRAPPC11 TRAPPC12 TRAPPC13 TRAPPC3 TRAPPC4 TRAPPC9 TREM2 TRIAP1 TRIB2 TRIB3 TRIM13 TRIM14 TRIM2 TRIM28 TRIM29 TRIM36 TRIM38 TRIM45 TRIO TRIP11 TRIP13 TRIP6 TRMT2A TRMT61A TRPM1 TRPS1 TSC22D3 TSEN34 TSFM TSKU TSLIG2 TSLIG3A TSNAX TSPAN12 TSPAN14 TSPAN3 TSPAN4 TSPAN6 TSPOAP1 TSPYL1 TSR1 TSSC4 TST TTBK2 TTC23 TTLL5 TTN TTYH1 TUBA4A TUBA8 TUBB TUBG1 TWF1 TWF2 TXLNA TXN TXNDC9 TXNRD1 TYMS TYW1 TYW2 TZMP1 U2AF2 UAP1 UBA2 UBE2A UBE2C UBE2D4 UBE2L6 UBE2M UBE2S UBE3C UBL5 UBN1 UBQLN2 UBR4 UCHL1 UCHL5 UNC45A UNC50 UNC5B UNC5C UNG UPF3B UQCR11 UQCRC1 UQCRC2 UQCRFS1 UQCRQ URB2 URGCP URI1 USP1 USP21 USP22 USP33 USP48 USP49 USP7 UTP14A UTP20 UTP3 UTP6 VAMP7 VAPA VAPB VAT1 VBP1 VCL VDAC3 VGLL4 VIM VNN2 VOPP1 VPS26A VPS26C VPS51 VPS8 VRK1 WAPL WARS2 WASHC4 WASHC5 WDHD1 WDR18 WDR19 WDR43 WDR76 WNT5B WNT6 WWP1 XBP1 XCL1 XPO1 XPO4 XPO6 XPO7 XRCC1 YIF1A YIPF3 YKT6 YLPM1 YOD1 YTHDF2 YTHDF3 ZBED5 ZBP1 ZBTB11 ZBTB17 ZBTB48 ZBTB5 ZBTB6 ZBTB7B ZC2HC1C ZC3H11A ZC3H3 ZCCHC24 ZDHHC13 ZDHHC24 ZDHHC6 ZDHHC7 ZER1 ZFP2 ZFP36 ZFP64 ZFPM2 ZFR ZKSCAN3 ZMYM3 ZNF10 ZNF106 ZNF16 ZNF185 ZNF195 ZNF224 ZNF225 ZNF232 ZNF234 ZNF235 ZNF248 ZNF254 ZNF324 ZNF331 ZNF334 ZNF394 ZNF395 ZNF415 ZNF44 ZNF446 ZNF45 ZNF451 ZNF467 ZNF484 ZNF500 ZNF536 ZNF557 ZNF576 ZNF606 ZNF623 ZNF667 ZNF671 ZNF688 ZNF7 ZNF768 ZNF804A ZNF839 ZNHIT3 ZPR1 ZSCAN9 ZSWIM1 ZWILCH ZWINT ZZEF1
